Gene lists read by software from the paper's tables and supplementary files (Rummagene). Names were converted to human gene symbols, whatever the organism studied; row order is not kept.

Genes (396): ABCB11, ABCC8, ABCG2, ABI3, ABLIM2, ACAA2, ACSF2, ACYP2, ADAMTSL4, ADGRD1, ADGRG6, AKT3, ALDH1A1, ALS2CL, AMOTL1, ANKRD31, ANXA9, APC2, APOBEC3F, APOC1, APOF, ARAP3, ARHGEF6, ARTN, ASTN1, ATP10D, ATP6V1G2, ATP8B3, ATXN1, BACE2, BAIAP2, BAMBI, BCAN, BEAN1, BEND6, BEST1, BEX1, BEX5, BICDL1, BMERB1, BOLA3, BRSK2, BTC, C16orf96, C2orf72, CA11, CA5B, CACHD1, CADPS2, CAMK2N1, CAPG, CAPN5, CAVIN1, CCDC146, CCDC191, CCDC30, CCDC40, CCDC88B, CCNB3, CDKN1A, CFAP58, CHST5, CIMAP1D, CIMAP3, CLU, CNFN, CNTN4, CNTN5, COL12A1, CRACR2B, CRIP2, CRISP3, CRYAB, CTNND2, CX3CR1, CXCR4, CYFIP2, CYP39A1, DAPK2, DENND3, DENND6B, DHX38, DMGDH, DMTN, DNAH1, DNAI1, DNAI7, DNM1, DOK7, DPP4, DPYD, DQX1, DTNA, DUSP4, DYNC1I1, EBF2, EFCAB6, EGF, ELFN2, EML6, ENO2, EPHA10, EPHA7, ETV1, EXD1, EXTL1, EYA2, F5, FANK1, FAT1, FAT4, FBLN7, FCAMR, FLT3, FN3K, FOXD1, FOXG1, FXYD3, GAD1, GALM, GJD3, GLDC, GLRB, GNAL, GNB4, GPRIN2, GPRIN3, GPX2, GRIN2C, GSTM2, GYG2, HBEGF, HDAC9, HFM1, HMGCS2, HOXA9, HOXB3, HOXB8, HS3ST1, HSD11B2, HSD3B7, IDUA, IER5, IFFO2, IFI44L, IGIP, IKZF2, IL12A, ISG20, ITGA3, ITPR2, KALRN, KCNAB2, KCNJ11, KCNMA1, KCNQ5, KCNU1, KDR, KIAA0319, KIAA0825, KIF1A, KIF20A, KLHL1, KLHL35, KRT75, KRT80, KRTAP5-1, LARGE1, LDB3, LEF1, LGALS3BP, LHPP, LONRF2, LOXL2, LPL, LRG1, LRRC37A3, LRRN1, LTBP2, LUM, LYRM9, MAF, MAGEA4, MAJIN, MAN1C1, MAPK11, MARCKS, MB21D2, MCAM, MCF2L2, MDK, MEGF6, MFSD6, MNS1, MPL, MRAS, MROH7, MSRB3, MT1F, MT1G, MTTP, MYLK4, NAALADL2, NATD1, NCR3LG1, NFATC4, NHLRC4, NIPAL2, NLRC5, NLRP6, NMB, NMI, NMNAT2, NOTCH3, NPPC, NPR3, NPTXR, NQO1, NUCB2, ODAD3, OLIG1, OPRK1, OPRL1, ORM1, P3H3, PACRG, PARP10, PARP3, PAX1, PCDHB16, PCDHB2, PCDHB5, PCDHB6, PCDHB7, PCDHB8, PCDHB9, PCGF5, PCLO, PDE11A, PDGFA, PGCKA1, PHTF1, PHYH, PKP1, PKP2, PLA2G7, PLSCR4, PLXDC1, PLXNA3, PMP22, PNMA3, PNMA6A, POU2AF3, POU3F2, PPL, PRDM11, PRICKLE1, PRKAA2, PRKD1, PRKN, PRODH, PRSS12, PSTPIP2, PTP4A3, PTPRM, PTPRU, PTPRZ1, PTTG1, PTX4, PURA, PYGL, QPRT, RADX, RAPGEF4, RASL11A, RDH16, REEP1, RENBP, RFC3, RFX6, RHBDF1, RILP, RIN2, RIPOR2, RND3, RNF128, ROR1, RPRML, RPS17, RSAD2, RSPH1, RSPO4, RYR2, SATB2, SCAMP5, SFN, SGCB, SGK2, SH2D5, SH3PXD2A, SHC2, SIGIRR, SIRT7, SLC2A2, SLC30A4, SLC37A1, SLC40A1, SLC44A4, SLC6A17, SMIM14, SMOC2, SNCG, SOD3, SPARC, SPNS3, SPOCK2, SPON2, SPTBN1, SQSTM1, SRPX, ST3GAL5, STAG3, STAP2, STAT6, STC1, SULT1A1, SULT2B1, SYT15, SYT5, SYTL1, TANGO2, TAPBPL, TAS1R1, TBX2, TENM1, TET1, TGM2, TIE1, TKTL1, TLCD2, TLE4, TLL1, TLR3, TM4SF1, TM7SF2, TMC4, TMC8, TMEM106B, TMEM229B, TMEM266, TMEM61, TMOD2, TMPRSS11E, TMTC1, TNS1, TPP1, TRIM29, TRMT9B, TRPM8, TSPOAP1, TTC16, TTC39A, TUBA1A, TUBA1B, UAP1L1, UBE2E3, UGT1A1, UGT2B10, UGT2B11, UGT2B15, UGT2B17, UGT2B28, UMODL1, UNC5B, VEPH1, VWA2, WNT10A, WNT4, WNT9A, XAGE1B, ZCWPW1, ZCWPW2, ZFP2, ZIK1, ZMAT1, ZMYND12, ZNF415, ZNF534, ZNF560, ZNF665, ZNF681, ZNF728, ZNF730, ZNF835, ZNF843, ZSCAN5A
Column: 41467_2022_29655_MOESM3_ESM.xlsx-M-R5_and_M-R7_vs_Par_DMSO-Unnamed_1
Caption: of genes are differentially expressed in AKTi-R cells compared with parental cells (Supplementary Dataset **1**)  Supplementary Dataset 1

Genes (1681): A4GALT, AAK1, ABAT, ABCA1, ABCA12, ABCB5, ABCC4, ABCC8, ABCG1, ABHD15, ABHD2, ABI3, ABLIM3, ABTB1, ACAA2, ACADSB, ACAT2, ACBD7, ACKR3, ACP5, ACSF2, ACSL5, ACSS1, ACTRT1, ACTRT3, ACYP2, ADAM21, ADAM7, ADAMTS1, ADAMTS13, ADAMTS20, ADAMTS3, ADAMTS6, ADAMTSL4, ADAMTSL5, ADAP1, ADCY1, ADCY4, ADCY7, ADD3, ADGRB1, ADGRB2, ADGRG6, ADH1B, ADORA1, ADPRM, ADRA1A, ADRA2C, ADRB1, ADSS1, ADTRP, AEBP1, AFF3, AGAP2, AGPAT2, AGR2, AGT, AGXT, AHNAK, AHNAK2, AHSG, AK5, AK7, AK8, AKAP12, AKAP13, ALDH1L2, ALDH3B2, ALK, ALKBH8, ALOX15, ALPK1, ALS2CL, AMIGO1, AMOTL1, AMOTL2, AMT, ANG, ANKDD1A, ANKRD16, ANKRD2, ANKRD24, ANKRD40CL, ANKRD42, ANKRD6, ANO2, ANTXR1, ANXA9, AOX1, AP3B2, APC2, APH1B, APLF, APOBEC3A, APOBEC3B, APOBEC3D, APOBEC3F, APOBR, APOF, APOL1, APOL3, APOM, AQP3, ARAP2, ARFGAP2, ARHGAP18, ARHGAP21, ARHGAP29, ARHGAP31, ARHGAP4, ARHGAP40, ARHGAP6, ARHGEF25, ARHGEF28, ARHGEF37, ARHGEF6, ARMH1, ARRDC3, ARTN, ARV1, ASAH1, ASCL1, ASIC3, ASPDH, ASPNAT, ASPRV1, ATF7IP2, ATG9B, ATL1, ATP10A, ATP1B1, ATP2A3, ATP8A1, ATP8B2, ATP8B3, ATXN1, ATXN7L1, AZGP1, B3GNT4, B3GNT7, B4GALNT1, B4GALNT3, BACE2, BAHCC1, BAIAP2, BAMBI, BBS4, BCAM, BCAN, BCAP29, BCAS1, BCL2L14, BCL6, BDH2, BEND7, BEST4, BEX2, BEX4, BEX5, BFSP1, BHLHA15, BHLHE41, BICDL1, BICDL2, BIK, BIRC3, BMERB1, BMF, BMP1, BMP3, BMP4, BMP8A, BMPR1B, BMX, BNC2, BOC, BPIFB1, BPIFB2, BRSK1, BSN, BTG3, C11orf24, C14orf39, C16orf86, C16orf89, C16orf96, C17orf58, C19orf18, C19orf38, C1QL4, C1QTNF3, C1QTNF6, C1QTNF9B, C1orf54, C2, C2orf72, C3orf52, C3orf80, C4A, C4B, C9orf152, CA11, CA12, CA13, CA8, CACHD1, CACNA1D, CACNA1H, CACNA2D2, CADPS2, CALCOCO1, CALML6, CAMK1D, CAMK2B, CAMK2N1, CAMKV, CAPG, CAPN13, CAPN5, CAPN8, CARD6, CARMIL2, CARMIL3, CARNS1, CASP10, CATSPERQ, CAVIN1, CBR3, CBY3, CCDC138, CCDC141, CCDC146, CCDC152, CCDC154, CCDC169-SOHLH2, CCDC184, CCDC191, CCDC27, CCDC28B, CCDC40, CCDC69, CCDC7, CCDC83, CCDC86, CCM2, CCNF, CCNP, CCR7, CCT6B, CD163L1, CD24, CD33, CD34, CD36, CD4, CD55, CD7, CDC14B, CDC42EP1, CDCA3, CDCP2, CDH12, CDHR3, CDK14, CDK18, CDK3, CDKL1, CDKN1A, CDKN1C, CDKN2C, CDKN2D, CDNF, CDRT4, CELF6, CEND1, CENPA, CENPM, CENPV, CEP162, CEP164, CEP43, CEP55, CERCAM, CERS1, CERS4, CES3, CFAP74, CFAP91, CFB, CFHR4, CGB7, CGNL1, CHAC1, CHAD, CHD5, CHORDC1, CHPF, CHPT1, CHRNA2, CHST15, CHST2, CIMAP1B, CIMAP1D, CIMAP2, CKB, CLCA2, CLCN4, CLDN22, CLDN3, CLDN8, CLDN9, CLEC12A, CLEC2A, CLEC2B, CLEC3B, CLEC7A, CLIP2, CLU, CLYBL, CMKLR2, CMTM8, CNKSR3, CNN3, CNTN3, CNTN4, CNTNAP2, COBL, COBLL1, COL11A2, COL16A1, COL27A1, COL28A1, COL3A1, COL4A6, COL5A1, COL6A2, COL7A1, COL9A2, COLEC12, COX7B2, COXFA4L2, CRABP1, CRACDL, CRACR2A, CREBRF, CRIP1, CRISPLD1, CST1, CTAG2, CTIF, CTNNA2, CUEDC1, CUX2, CXCR6, CYFIP2, CYP1A1, CYP1A2, CYP27B1, CYP2C9, CYP2D7, CYP2E1, CYP2S1, CYP2W1, CYP39A1, CYP3A43, CYP46A1, CYP4X1, CYP4Z1, CYRIA, CYSRT1, DAAM2, DAPK1, DAPK2, DBF4B, DCLK2, DDB2, DDC, DDIAS, DDO, DDX10, DEFB132, DEGS2, DEMA1, DENND3, DENND6B, DEPDC1, DEPP1, DGKH, DGLUCY, DHRS9, DIPK2A, DIRAS1, DLG2, DLL1, DLX1, DMGDH, DMKN, DNAAF11, DNAAF3, DNAH5, DNAH8, DNAI4, DNAI7, DNAJC12, DNAJC15, DNM1, DOCK4, DOK1, DOK7, DONSON, DOP1B, DPP4, DPYSL2, DPYSL3, DPYSL4, DQX1, DRAM1, DRAXIN, DRC5, DRC7, DSC1, DSC2, DSC3, DSG1, DST, DTX4, DUSP10, DUSP8, DYNC1I1, DYNC2H1, DYNLRB2, DYRK3, EAF2, EBF2, EBF4, ECE1, EDN2, EEF1A2, EFCAB13, EFCAB6, EFCC1, EFNA2, EFNA5, EFNB3, EGFL7, EGR3, EID1, EID3, EIF4E3, ELAVL3, ELF3, ELF5, ELOVL4, EMID1, EML5, EML6, EMP1, EMP3, ENC1, ENO2, ENPP1, ENPP3, ENTPD2, ENTPD5, ENTPD8, ENTREP1, ENTREP2, EPAS1, EPDR1, EPHA10, EPHA3, EPHA5, EPHA7, EPHB2, EPS8, ERBB4, ERFE, ERMAP, ERN2, ERV3-1, ERVMER34-1, ESPL1, ESRRG, ETV1, EVA1B, EVA1C, EVL, EXD3, EXO1, EXPH5, EXTL1, EYA2, EYS, F13A1, F5, F7, F8, FADS2, FAM107A, FAM110B, FAM111B, FAM131C, FAM13A, FAM151B, FAM167B, FAM20C, FAM221B, FAM234B, FAM43A, FAM50B, FANK1, FAR2, FAT1, FAT2, FBXL16, FBXL17, FBXO2, FBXO24, FBXW10B, FCGBP, FCHO1, FEN1, FERMT1, FERMT2, FEZF1, FFAR2, FGF11, FGF13, FGFR2, FHIT, FHL3, FIBCD1, FIGN, FKBP7, FLRT1, FLRT2, FLT1, FLT4, FLVCR2, FMR1NB, FN1, FNIP2, FOS, FOXD1, FOXD2, FOXG1, FOXH1, FOXN1, FOXN4, FOXQ1, FRK, FRMD3, FRMD4A, FRMD4B, FSCN1, FSD1, FST, FSTL1, FSTL4, FUBP1, FUT7, FUZ, FXYD3, FYB2, FZD1, FZD6, FZD9, GABBR1, GABRA5, GABRB3, GABRD, GABRG3, GAD1, GADD45G, GAL, GAL3ST4, GALNT12, GALNT13, GALNT14, GALNTL6, GAREM1, GAREM2, GARNL3, GAS1, GAS2, GASK1A, GATA6, GBP2, GBP5, GCGR, GCSAM, GDF1, GEM, GGN, GHRHR, GIMAP2, GJC1, GJD3, GLI3, GLIPR2, GLIS1, GLOD5, GLP1R, GLYATL2, GMNN, GNAI1, GNAL, GNB4, GNG4, GNG7, GNGT2, GOLGA8A, GOLGA8B, GOLM1, GPC2, GPC3, GPC4, GPC5, GPR153, GPR156, GPR158, GPR160, GPR162, GPR27, GPRC5C, GPSM3, GPT, GRHL3, GRID2IP, GRIN2C, GRIN3A, GRIP2, GRM6, GSG1, GSN, GSTA1, GSTM2, GTF2IRD2B, GTSE1, GUCY1A2, GULP1, GZMA, H2AC13, H2BC11, H2BC18, H2BC21, H3C1, H4C16, H4C3, H4C8, HAP1, HAPLN3, HCN2, HEPACAM, HEPN1, HERC5, HERC6, HES6, HEY1, HEY2, HFM1, HGD, HHAT, HHIPL2, HLA-B, HLA-DPB1, HLA-DRA, HLA-E, HLA-G, HMGCS2, HNF1B, HNF4G, HNMT, HOXA11, HOXA5, HOXA6, HOXA7, HOXB2, HOXB3, HOXB6, HOXB9, HPGD, HPSE2, HRH3, HRK, HS6ST3, HSD11B1L, HSD17B11, HSD17B6, HSPA4L, HTR2C, HTR7, HTRA1, HUNK, ICA1, ICAM5, ID4, IFI27L2, IFI30, IFIH1, IFIT1, IFITM1, IGF1, IGF1R, IGFBP1, IGFBP3, IGFBP5, IGIP, IGSF22, IGSF5, IKBKE, IL11RA, IL12A, IL12RB2, IL1RAPL1, IL20RA, IL20RB, IL27RA, IMPA2, INAVA, INCENP, INHBE, INKA2, INPP5J, IQSEC3, IRAK2, IRF1, IRF6, IRF7, IRS2, IRS4, IRX3, IRX4, IRX5, ISM1, ISX, ITGA2, ITGA3, ITGA6, ITGA7, ITGB2, ITGB4, ITGB7, ITGB8, ITIH3, ITIH4, ITPR2, JAG1, JAK1, JAKMIP1, JPH4, KANK1, KANK4, KATNAL2, KAZN, KBTBD11, KCNAB2, KCND2, KCNH6, KCNIP3, KCNJ12, KCNJ2, KCNJ3, KCNJ4, KCNMB4, KCNN1, KCNN2, KCNN3, KCNQ2, KCP, KCTD19, KDELR3, KDSR, KEL, KIF14, KIF20A, KIF21B, KIF3C, KIF5C, KIF7, KIFC2, KIRREL1, KLB, KLF12, KLF13, KLF5, KLHDC8A, KLHL1, KLHL17, KLHL24, KLHL32, KLHL35, KLK3, KLRG1, KNDC1, KRT19, KRT7, KRT75, KRT80, KSR1, KSR2, LARGE1, LCN12, LCP1, LDHA, LDHC, LDLRAD1, LDLRAD4, LDOC1, LEF1, LEFTY1, LFNG, LGALS3BP, LHFPL2, LHPP, LIN7A, LINGO4, LMCD1, LMO7, LNX1, LOC100533997, LOC728392, LONRF2, LOX, LOXL2, LPA, LPCAT1, LPP, LRP11, LRP4, LRPPRC, LRRC31, LRRC37A3, LRRC4B, LRRC8C, LRRN1, LRTM3, LTBP2, LUM, LUZP2, LY75-CD302, LYAR, LYRM9, LYZ, MAB21L3, MAB21L4, MACC1, MACROH2A2, MAFA, MAFB, MAGEA1, MAGEE1, MAN1C1, MAN2A1, MAP3K11, MAP3K4, MAP3K5, MAP4K1, MAP7D2, MAP7D3, MAPK4, MAPT, MAT1A, MATN3, MB21D2, MBP, MCAM, MCC, MCIDAS, MCM8, MCTP1, MCTP2, MDGA1, MDGA2, MDK, MECOM, MEGF6, MEGF8, MEIS1, MEIS3, MEN1, MET, METRNL, MFSD6, MGAT3, MGAT4A, MICAL1, MICAL2, MICU3, MINDY1, MIPEP, MIPOL1, MISP, MLF1, MLLT3, MLPH, MLXIPL, MMP23B, MMP25, MNS1, MOB3C, MOV10L1, MPL, MPZ, MR1, MROH7, MRPL18, MS4A8, MSANTD4, MSI1, MSMB, MSRB3, MST1, MT1H, MT3, MTMR11, MTSS1, MTTP, MUC1, MUC5B, MXRA8, MYB, MYBL2, MYBPC1, MYEF2, MYL11, MYLK4, MYO15B, MYO1B, MYO1F, MYO1G, MYO7B, MYOM1, MZB1, N4BP2L1, NAAA, NAALAD2, NAALADL2, NAIP, NALF2, NAP1L3, NAPSA, NATD1, NAV2, NAV3, NBL1, NBPF1, NCAM2, NCKAP5L, NEBL, NECTIN4, NEDD9, NEFL, NEGR1, NEIL1, NEK10, NEK5, NEO1, NES, NEURL1, NFASC, NFATC4, NHS, NKX2-2, NKX2-8, NKX6-1, NLGN1, NLRP11, NLRP6, NMB, NMNAT2, NMNAT3, NOD1, NOS2, NOS3, NOTCH4, NOTUM, NOXA1, NOXRED1, NPAS1, NPNT, NPR1, NPR3, NPTX2, NPTXR, NPY1R, NR3C2, NR5A2, NRAP, NRBP2, NRCAM, NRG4, NRP1, NRTN, NT5C2, NTSR2, NUP155, NUP62CL, NYAP1, NYNRIN, OAS1, OAS3, OASL, OAT, ODAD1, ODAD3, OGDHL, OLFM2, OLIG1, OPHN1, OPRL1, OPTN, OR2A7, OR5B2, OSBPL10, OSBPL5, OSBPL7, OTUD7A, OVOL3, P2RX2, P2RY2, P3H3, P4HTM, PAGE1, PAN3, PAOX, PAPSS2, PARM1, PARP14, PARP3, PAX9, PBX1, PCBP3, PCDH1, PCDH12, PCDH17, PCDH19, PCDH20, PCDH9, PCDHB12, PCDHB14, PCDHB15, PCDHB5, PCDHB6, PCDHGA1, PCDHGA10, PCDHGA11, PCDHGA12, PCDHGA2, PCDHGA3, PCDHGA4, PCDHGA5, PCDHGA6, PCDHGA7, PCDHGA8, PCDHGA9, PCDHGB1, PCDHGB2, PCDHGB3, PCDHGB4, PCDHGB5, PCDHGB6, PCDHGB7, PCDHGC3, PCDHGC4, PCDHGC5, PCGF5, PCP2, PCSK5, PCSK7, PDE10A, PDE11A, PDE1A, PDE3A, PDE4B, PDGFD, PDLIM1, PDZK1IP1, PEBP4, PEG10, PEPD, PEX11G, PGAM1, PGCKA1, PGF, PGLYRP2, PGM1, PHF21B, PHLDA1, PHLDA2, PHLDA3, PHTF1, PHYHIPL, PIF1, PIK3IP1, PIPOX, PITPNC1, PKHD1L1, PKIB, PKN3, PKNOX2, PKP2, PLA1A, PLA2G2A, PLA2G4A, PLA2G4F, PLAC8L1, PLCB1, PLCL2, PLCXD3, PLD4, PLEKHA4, PLEKHA6, PLEKHF1, PLEKHG4, PLEKHH2, PLEKHS1, PLGRKT, PLK1, PLK5, PLOD2, PLPP1, PLPP7, PLPPR1, PLSCR4, PLXDC1, PLXNB1, PMP22, PNLDC1, PNLIPRP3, PNMA2, PNMA3, PNMA6A, PNO1, PNPLA7, POF1B, POLA2, POM121L2, POPDC3, POU2AF3, POU2F3, POU5F1B, PPARA, PPARG, PPARGC1A, PPFIA4, PPIC, PPM1A, PPM1N, PPP1R14C, PPP1R1A, PPP3R1, PPP4R4, PRAM1, PRAP1, PRDM1, PRDM11, PRDM12, PRDM16, PRKAA2, PRKAR2B, PRKCA, PRKD1, PRKG1, PROB1, PRODH, PROX2, PROZ, PRR15, PRR16, PRR5L, PRRT2, PRSS16, PRSS23, PRSS27, PRUNE2, PRX, PSCA, PSD3, PTGFR, PTK6, PTN, PTP4A3, PTPN21, PTPRG, PTPRM, PTPRR, PTPRU, PURA, PURG, PWWP3B, PXDN, PYGL, PYROXD2, QKI, QRICH2, QTMAN, RAB25, RAB39A, RAB3B, RAB3C, RAB40A, RABGAP1L, RADX, RAET1G, RAI2, RALBP1, RALYL, RAP1GAP, RASA4, RASA4B, RASGEF1C, RASGRP1, RASGRP2, RASGRP3, RASL10B, RASSF2, RASSF5, RASSF7, RASSF8, RBKS, RBM24, RBMS1, RBMS3, RBP3, RBPMS2, RCAN2, RCN1, RDH16, REEP1, REG4, RELN, REN, REP15, REPS2, RERG, RET, RETREG1, RGMA, RGS5, RHBDL2, RHOBTB1, RHOBTB3, RHOU, RIC8B, RIMS1, RIMS3, RIMS4, RIN2, RINL, RIPOR2, RIT2, RNASE4, RNF128, RNF150, RNF152, RNF208, RNF223, RNF224, RNF26, RNH1, ROBO3, ROR1, RORA, RORC, RPH3AL, RPS6KA3, RSPH3, RSPO4, RTBDN, RTN2, RTN4RL1, RUNX2, RYR2, S100P, S1PR3, SACK1D, SACK1F, SACS, SAMD9, SATB2, SBK1, SCAMP5, SCARF1, SCD5, SCG3, SCGB1D2, SCGB2A1, SCGN, SCN3B, SCNN1A, SCNN1D, SCNN1G, SCRN1, SCX, SDC2, SDC4, SDHAF4, SDR9C7, SEC14L2, SEC31B, SECISBP2L, SECTM1, SEL1L3, SELENOP, SEMA3B, SEMA4C, SEMA6A, SEMA6B, SEMA6D, SERPINA1, SERPINA5, SESTD1, SFMBT2, SFN, SFRP1, SFTPA2, SGCE, SGCG, SGCZ, SGK1, SGMS1, SH3BGRL2, SH3GLB1, SH3PXD2A, SH3RF3, SHC2, SHC4, SHCBP1, SHFL, SHISA3, SIX2, SKOR1, SLC16A14, SLC16A3, SLC16A7, SLC16A9, SLC17A7, SLC1A1, SLC1A3, SLC22A10, SLC22A3, SLC22A31, SLC22A4, SLC22A5, SLC23A1, SLC24A3, SLC24A5, SLC25A21, SLC25A27, SLC27A6, SLC2A10, SLC2A12, SLC30A3, SLC34A3, SLC35F1, SLC35F2, SLC35F3, SLC35F5, SLC36A1, SLC37A1, SLC44A3, SLC44A4, SLC49A3, SLC4A1, SLC4A11, SLC4A3, SLC4A4, SLC52A3, SLC6A17, SLC6A6, SLC7A11, SLC9A3, SLC9B2, SLCO2A1, SLITRK5, SLITRK6, SMAD3, SMAD7, SMAD9, SMARCA1, SMARCA2, SMOC2, SMOX, SMYD2, SNAI2, SNAP91, SNCG, SNX10, SOCS2, SOD3, SOHLH2, SORBS3, SOWAHA, SOWAHD, SOX13, SOX6, SOX8, SOX9, SPAG8, SPARC, SPART, SPATA1, SPATA18, SPATA6, SPATA9, SPATS2L, SPMIP4, SPOCK1, SPON2, SPRED3, SPRY4, SPTBN1, SPTBN5, SQOR, SRCIN1, SREBF1, SSTR5, ST3GAL3, ST6GAL1, ST6GALNAC4, ST8SIA5, STAC, STAG3, STAP2, STARD10, STAT4, STAT6, STEAP4, STIM2, STMN3, STOM, STON1, STOX1, STOX2, STPG3, STXBP1, STXBP5L, STXBP6, SUGCT, SULF2, SUSD4, SVIP, SWAP70, SYCP2L, SYCP3, SYDE2, SYNGR1, SYNGR3, SYNM, SYP, SYT11, SYT15, SYT17, SYT3, SYT4, SYT7, SYTL1, SYTL2, SYTL4, TACC3, TAFA2, TAFA4, TANC1, TARP, TAS1R1, TAS2R5, TBC1D8B, TBL1Y, TBX15, TBX19, TBXA2R, TCEAL7, TCF7L1, TCIM, TCP1, TCP11L2, TDRD1, TDRD6, TEKT3, TENM1, TENM2, TENM4, TENT5C, TESC, TFAP2E, TFF1, TFF3, TFPI, TG, TGFB1I1, TGFB3, TGFBR2, TGM2, THBS4, THEM5, THSD1, TIGD1, TINAGL1, TIPARP, TIPE3, TLE2, TLL1, TLR6, TLR9, TLX2, TM7SF2, TMC1, TMC4, TMC5, TMC8, TMEFF2, TMEM100, TMEM106B, TMEM145, TMEM150C, TMEM151A, TMEM158, TMEM176B, TMEM178A, TMEM198, TMEM210, TMEM220, TMEM229B, TMEM253, TMEM272, TMEM38A, TMEM44, TMEM45B, TMEM59L, TMEM62, TMOD2, TMPRSS11E, TMSB10, TMTC1, TNFAIP2, TNFAIP3, TNFRSF14, TNFRSF19, TNFRSF1B, TNFRSF25, TNFRSF8, TNFSF15, TNS1, TNXB, TOX3, TP53INP1, TP73, TPBG, TPK1, TPM4, TPSG1, TRDN, TRIM22, TRIM34, TRIM38, TRIM46, TRIM47, TRIM49D2, TRIM5, TRIM54, TRIM6-TRIM34, TRIO, TRMT9B, TRNP1, TRPC1, TRPM8, TRPS1, TSC22D3, TSLP, TSNARE1, TSTD1, TTBK1, TTC28, TTC6, TTC9B, TTK, TTLL3, TUBA1B, TUBB3, TUBG1, TULP1, TVP23C-CDRT4, TWIST1, TWSG1, TXNIP, TXNRD3, UBE2E3, UBE2L6, UGT1A1, UGT1A10, UGT1A3, UGT1A4, UGT1A5, UGT1A6, UGT1A7, UGT1A8, UGT1A9, UGT2B10, UGT2B11, UGT2B15, UGT2B17, UGT2B4, ULK2, UMODL1, UNC13A, UNC5A, UNC5B, UNKL, USH2A, USHBP1, USP2, UST, UTS2B, VANGL2, VAX1, VCX2, VEGFB, VEPH1, VGF, VIL1, VILL, VIM, VPS36, VPS37D, VSTM2A, VSTM2L, VWA2, VWA5A, VWA5B1, WAS, WDR1, WDR62, WDR93, WIPF1, WLS, WNT10A, WNT4, WNT8B, WNT9A, WWC2, WWC3, WWTR1, XDH, XKR5, XKR6, XKR9, YPEL2, YPEL3, ZAP70, ZBTB12, ZBTB18, ZBTB47, ZC3H6, ZC4H2, ZCWPW1, ZDHHC15, ZFP2, ZFPM2, ZG16B, ZIC5, ZKSCAN1, ZMYND12, ZNF117, ZNF334, ZNF385B, ZNF454, ZNF467, ZNF518B, ZNF554, ZNF555, ZNF560, ZNF579, ZNF580, ZNF608, ZNF626, ZNF713, ZNF827, ZNF85, ZNRD2, ZSWIM5
Column: 41467_2022_29655_MOESM3_ESM.xlsx-G-R1_and_G-R3_vs_Par_DMSO-Unnamed_1
Caption: of genes are differentially expressed in AKTi-R cells compared with parental cells (Supplementary Dataset **1**)  Supplementary Dataset 1

Genes (692): ABCB11, ABCD2, ABCG1, ABHD4, ABLIM3, ABTB1, ACAP3, ACE2, ACKR3, ACOX2, ACOXL, ACP4, ACSM3, ACTA2, ACVR2B, ADAM2, ADAM7, ADAMTS15, ADAMTS6, ADAMTSL3, ADARB2, ADGRG6, ADGRL2, ADGRL3, ADORA1, ADRB2, AFF4, AGT, AHNAK, AHR, AKAP12, AKR1C2, AKT3, ALDH1A1, AMHR2, AMOTL1, ANKH, ANKRD29, ANKRD40CL, ANO2, AP3B2, APBB1, APOBEC3F, APOC1, ARAP3, ARHGEF25, ARID5B, ARMH1, ARSG, ASTN1, ATAD5, ATP10D, ATP8A1, ATXN1, ATXN3, AUH, AUNIP, B4GALNT1, B4GALNT3, BAMBI, BARD1, BBC3, BCAS3, BCKDHA, BEND4, BEND6, BEST1, BEST4, BEX1, BEX5, BICDL1, BMX, BRCA2, BTG1, C14orf132, C16orf46, C17orf58, C1QTNF1, C1orf115, C3orf52, C5orf34, CABP4, CACHD1, CACNA1D, CADPS2, CALCOCO1, CAMK2N1, CAMLG, CAP2, CAPN5, CATIP, CAVIN1, CBX7, CCDC27, CCDC74B, CCNDBP1, CCNE2, CCNG1, CCNG2, CCNYL1, CCT6B, CDC25A, CDC45, CDC6, CDCA5, CDK1, CDK19, CDK6, CDKL1, CDKN1C, CDSN, CEL, CENPO, CENPQ, CEP85, CERCAM, CERS4, CFAP141, CFAP69, CGNL1, CHAC2, CHAF1A, CHEK1, CHRNA3, CIB2, CLDN1, CLDN5, CLDN8, CLSPN, CLU, CNTN4, CNTN5, COL12A1, COL23A1, COL4A2, COL4A5, COL9A2, CREB3L1, CREBRF, CRIP2, CRISP3, CRYAB, CRYM, CT55, CTNND2, CTSF, CXCR4, CYFIP2, CYRIA, DAPK1, DCLRE1B, DDX60, DELE1, DEPP1, DGCR8, DHRS3, DIO3, DNA2, DNAH5, DNAI3, DNAJC18, DOCK11, DONSON, DPP4, DPYD, DSN1, DTL, DTNA, DUSP4, DYNC1I1, E2F1, E2F2, E2F7, E2F8, EBP, EFNB3, EGLN3, EIF4B, EIF4EBP3, ELAVL2, ELF3, ELFN1, ELFN2, ELOVL6, EML6, ENC1, ENO2, EPHA7, EPHX2, EPS8, ERBB3, ERN1, ESCO2, ETV1, EXO1, EYA2, F5, FAAH2, FADS1, FADS2, FAM111B, FAM117B, FAM222A, FAT1, FAXDC2, FBXL20, FBXO32, FCAMR, FCGR2A, FCGR2C, FCGRT, FCN2, FEN1, FEV, FHOD3, FLT1, FN1, FNIP2, FOS, FOXD1, FOXD3, FOXG1, FOXN3, FOXO1, FOXO3, FOXO4, FOXP2, FRMPD2, FST, FZD7, GAB1, GAD1, GALM, GDF9, GDPD1, GHRHR, GINS1, GINS2, GLA, GLDC, GLI3, GLIPR2, GMPPB, GNAQ, GNAT2, GNB4, GPR158, GPRIN3, GPX2, GPX3, GRIK5, GRIN3A, GSTM2, GYG2, H2AX, H3C1, HAUS8, HBP1, HDAC9, HECA, HELLS, HERC5, HERC6, HES2, HEY1, HFE, HLA-DOB, HLX, HOXA3, HOXA9, HPX, HRH3, HROB, HS3ST1, HS6ST3, HSD17B11, HSD3B7, HSPA14, HSPB8, HTR2C, IDH1, IER5L, IFFO2, IFI44, IFITM1, IFITM2, IGFLR1, IGIP, IL10RA, IL17RE, ING4, INPP4B, INSR, IRS2, ISL1, ISX, ITGAL, ITIH6, ITPR2, JARID2, KALRN, KBTBD8, KCND2, KCNMA1, KCNN2, KCNQ5, KCNU1, KCP, KDM7A, KEL, KIAA0319, KIF12, KIF13B, KIF18B, KIF1A, KIF7, KLF4, KLHDC8A, KLHL1, KLHL24, KLK2, KLK4, KNTC1, KRT14, KRT75, KRT80, LAMA3, LARGE1, LEF1, LETMD1, LIMCH1, LNX1, LOX, LOXL2, LPAR3, LPAR6, LPL, LPP, LRATD1, LRBA, LRG1, LRIG1, LRR1, LRRC7, LYPD6, MAF, MAMLD1, MAPRE2, MARCKS, MAST4, MB21D2, MCAM, MCM10, MCM2, MCM3, MCM4, MCM5, MCM6, MCM8, MDK, ME1, MEF2C, MEFV, MEIOC, MEIS1, METTL21A, MFSD2A, MLANA, MTFR2, MTURN, MXI1, MXRA7, MYBL1, MYBL2, MYC, MYO19, MYO6, MYORG, NAALADL2, NAIP, NATD1, NBR1, NDRG1, NECTIN1, NECTIN4, NLRC5, NLRP12, NLRP4, NLRP6, NMB, NNMT, NOTCH3, NPPC, NQO1, NR1D2, NRG4, NRN1L, NTNG1, OAS3, OLIG1, OPRK1, ORAI3, ORC1, ORC6, ORM1, OSBPL6, OSBPL8, OSGIN1, OSMR, OTULINL, P2RY2, P2RY6, P3H2, PACRG, PALM2AKAP2, PAPPA, PAQR4, PAQR8, PARP10, PARP2, PBXIP1, PCDHB11, PCDHB12, PCDHB16, PCDHB2, PCDHB3, PCDHB4, PCDHB5, PCDHB6, PCDHB7, PCDHB8, PCDHB9, PCMTD1, PCNA, PDE10A, PDE6B, PDIA2, PEX6, PGAM1, PGBD5, PGCKA1, PGM5, PGP, PHLDB2, PHTF1, PIGZ, PIK3AP1, PIK3IP1, PKMYT1, PKNOX2, PKP1, PLA2G7, PLB1, PLIN4, PLOD2, PMM1, PMP22, PNMA2, POLA2, POLQ, POU2AF2, POU2AF3, PPL, PPM1J, PRDM1, PRICKLE1, PRKAA2, PRKCD, PRKD1, PRKG1, PRSS12, PSD3, PSMC3IP, PSTPIP2, PTCH1, PTGS1, PTN, PTPRZ1, PTX4, PURA, PUSL1, PYGL, RAB6C, RAD54L, RADX, RAPGEF4, RARRES2, RASEF, RASSF2, RBBP8, RBM24, RBM43, RCAN3, RCSD1, RECK, RECQL4, REEP1, RELT, REPS2, RFC2, RFWD3, RFX3, RFX6, RHBG, RIMKLA, RINL, RIPOR2, RLN1, RNF125, RNF43, ROR1, RPP25, RRM2, RSPO4, RTN2, SCNN1G, SCRN1, SDC2, SECTM1, SELL, SEMA3A, SEMA3G, SEMA6D, SENP6, SESN1, SFN, SFTPA2, SGCB, SH3BGRL, SH3PXD2A, SH3TC2, SHCBP1, SHF, SHISA8, SIRT7, SKA1, SKIDA1, SLC16A7, SLC1A3, SLC22A10, SLC24A3, SLC26A2, SLC2A10, SLC2A12, SLC2A4, SLC3A2, SLC40A1, SLC44A4, SLC44A5, SLC52A3, SLC6A17, SLCO4A1, SLPI, SMAD9, SMARCA1, SNCA, SNCG, SNX7, SOCS2, SOD3, SOFU1, SOX2, SPARC, SPATA18, SPATA33, SPOCK2, SPON2, SPRY4, SQSTM1, SRRM4, SSUH2, STAP2, STAT5A, STAT6, STON1, STON1-GTF2A1L, SULT2B1, SYNE3, SYT17, SYT5, TAF4B, TAFA3, TARP, TAS2R31, TAS2R45, TBC1D1, TBX5, TCF19, TCP10L, TCP11L2, TEDC2, TENM1, TENM2, TESK2, TET1, TEX30, TFCP2, TFRC, TGM2, THG1L, TICRR, TIE1, TK1, TKTL1, TLL1, TLR3, TLR6, TMEM100, TMEM139, TMEM150C, TMEM154, TMEM179, TMEM200C, TMEM8B, TMPRSS2, TMPRSS4, TMSB15B, TMSB4X, TMTC1, TNFRSF12A, TNFRSF19, TNFSF10, TNS1, TOB1, TONSL, TRIM2, TRIM29, TRIM54, TRPM5, TRPM8, TSHZ2, TSPAN12, TSTD1, TTC23L, TTC28, TTC9, TTPA, TUBA1A, TUBA1B, TUBA4A, TUBB, TUBG1, TXNIP, UBE2E3, UBE2T, UGDH, UGT1A1, UGT1A5, UGT2B11, UGT2B15, UGT2B17, UGT2B28, ULBP2, UNC5A, UNC5B, UPK3A, VAV3, VEPH1, WDR4, WDR62, WDR72, WDR76, WFDC12, WNT8B, XAGE1B, XRCC2, XRCC3, YPEL2, YPEL3, YPEL5, ZBTB20, ZC3H6, ZFP2, ZNF135, ZNF334, ZNF33B, ZNF367, ZNF415, ZNF462, ZNF488, ZNF534, ZNF560, ZNF578, ZNF610, ZNF665, ZNF667, ZNF728, ZNF763, ZNF835, ZP1, ZSCAN18, ZSWIM4
Column: 41467_2022_29655_MOESM3_ESM.xlsx-M-R5_and_M-R7_vs_Par_MK-2206-Unnamed_1
Caption: of genes are differentially expressed in AKTi-R cells compared with parental cells (Supplementary Dataset **1**)  Supplementary Dataset 1

Paper: PMC9019088 (part 1 of 14)
